Paper: PMC12702209
Gene lists read by software from the paper's tables and supplementary files (Rummagene). Names were converted to human gene symbols, whatever the organism studied; row order is not kept.

Column: mmc1.pdf-0-Gene_name
Genes (7): PECAM1, TNFAIP3, ICAM2, YTHDF2, GAPDH, TJP2, METTL3
